Paper: PMC9853565 (part 2 of 2)
Source: Rummagene, which extracts columns of genes from supplementary tables. Genes are given as human symbols even where the study used another organism, and not in the table's order.

Column: Table_8.xlsx-B_OEG_dlPFC_Hyperacetylated-Unnamed_10
Caption: (RSC + Aβ) remained correlated with log2fc values from the original model (Aβ only) [**Supplementary Table 8**]  Click here for additional data file
Genes (752): USE1 PDGFRL LRRC74A ZNF140 CDC34 CEP164 FLYWCH1 KAT5 ZFAND2B TRAPPC1 ALG12 GCC1 LOC102724560 C14orf132 PDAP1 ECI1 MAG ZNF668 NAT9 AFG3L2 CMTM5 TIMM13 ZBTB3 ST3GAL6 ADD1 IFT88 BMP7 NFKBIA KLHL35 DPF1 RASSF2 KLHL22 PSMD13 C16orf46 FCHSD2 RHOU ZNF575 BRAT1 MAVS KLHL40 LYRM4 RGL2 ZNF524 SLC44A2 HIRIP3 ENDOG RAI14 LRP1B VARS1 TMED10 UBR2 CD180 ZNF408 NCAPH NCAM1 KCNA10 KRTCAP2 MATN2 EFNA3 OPALIN GTPBP2 ANKRD27 SLC27A1 ATF6B SEC14L2 UQCR11 PEX10 CUEDC1 PCSK6 DENND2A MYLIP MTA2 FIZ1 RTN4IP1 NECTIN3 AGAP3 MTF1 INPP5A NUP85 EIF3K PRKX NUTF2 OLIG2 TNFRSF13B FBXL19 ZCCHC24 RPN2 PLOD2 INPPL1 NOS1 BORCS8 INTS3 RGS3 GPD1 ZNF302 ZNF428 NTAQ1 H1-2 ST18 KCNIP3 KLHL6 CNDP2 RTEL1 ZNF689 DNAJB12 TUT1 AKNA ZNF576 ARRDC2 NAB2 TPRG1L TSR1 ERBB3 PRELID3A MSRB1 NUDT16L1 QPCTL ZNF672 NRSN2 FPGS REX1BD FREY1 RASSF1 NINJ1 PNKP FAM13B MIDN TMCC2 ABCA1 SMURF1 UBE2J2 OPCML PHF13 PRDX2 RPS6KA1 WDR1 FAM53A CSMD2 ZNF699 CSRP1 TINF2 SIGMAR1 SRF SLC4A8 RASGEF1A VAT1 ZNF555 WDR45B CEP295NL SPPL2C ATXN2L MTMR1 CENATAC FAM76B PGRMC1 RILP SLC24A2 PPA1 SYNGR1 LOC730098 FADS2 NSG2 KIAA0232 MYL6 IRAK2 NOL4L CD248 SOCS3 HAS3 ABCD1 HIP1 AKAP8 ACOT11 PLD5 ZMIZ1 S100A2 CSNK1D LSM2 CCNQ NDST2 CIMAP1D ZNF846 MYPOP PLEKHO2 ZNF141 ABHD16A PTPRM DNAJA2 BAIAP2L2 TRIM62 ABL1 GID8 SCYL2 STX5 ASH1L YPEL4 NDUFB10 ALKBH7 ELL MPRIP ARHGAP18 HPR TTI1 SOX8 B3GNT7 LCORL C19orf73 ADGRG1 KMT5C SV2A MAPRE3 SERPINE3 WHR1 GRWD1 VDAC2 RHOB YME1L1 ROM1 FMNL3 RNF227 UBE2M MBP TRIM29 CHRM3 SNX9 ZNF367 PIH1D1 POP7 IRF1 LMTK3 POLDIP3 MED16 ANKHD1 ACTRT2 PHLDB3 MCEE ANKRD13D ZNF500 ATG101 RPLP2 RETREG1 CA11 ARFGAP3 NHERF2 TAX1BP1 SALL1 CLRN2 MYLK4 FAF2 MRPL55 ZSCAN5A FBN1 DDR1 PLXND1 HSPA9 LCAT PSMD7 LDLRAD3 PIM3 CDK9 SRRM1 TMEM205 NECTIN1 PTPN18 SCAF1 STON1-GTF2A1L DDI2 BIN1 FRAT1 EHBP1 NCF2 KIF19 BCL2L12 DUSP8 SLC38A10 PEF1 SYF2 DUSP7 ZNF558 CATSPERG PICK1 SHPK IKZF4 RELA IL17REL OTOS GMPR2 MAP3K14 GLI4 STAT5A RHOG AAR2 DIPK2B EPCIP SLC6A9 RRM2B GPC1 TEX13D ABCG1 MT4 ATP2B4 SPMIP3 TIE1 FASN IRS1 MVK ABCB6 IL5 PRR3 BAG6 NUP62 ZNF653 MCAM SVOPL GPT2 EIF4EBP2 SLC7A6 RECQL5 TOMM6 RHBDL3 MYL12B NR4A1 ST3GAL1 SNCAIP RAB40B ZNF133 SH2D6 CNPY2 SH3GLB2 VWA1 KIAA0930 OR2T4 SRPK2 HSD11B1L ZNF34 MAP3K11 TBC1D14 SPACDR ZNF135 SKIC8 GOLGA2 C10orf143 LARP4B IL36R LRP10 MAP2K7 ITPKB RPL10 ALDH3A1 ZDHHC5 LRP4 GEMIN8 ZBTB45 FBXO27 HSPBP1 RHO ADAMTS14 PCIF1 CBR3 NANOS3 CWC25 PNPLA6 PCNT RIC8B TAGAP GRPEL1 AGR3 SPPL2B FCGR2A CIC PPP2R5C PLP1 CADM4 USB1 ASPNAT RALGAPA2 PIK3C2B PACS2 SLC22A23 MYADM HOOK2 PDGFA ING5 TRPM1 SDF2 LMF2 THAP8 ZNF185 LINGO1 ZNF263 ECE1 ZBTB12 ZNF655 PPP1R14A ATOH8 AKIRIN1 GHDC CCDC200 DNAJA3 MDC1 CRELD2 HTRA1 CCDC8 SEPTIN10 LBP LPCAT4 FBXL18 ANKRD52 PSEN2 PHF20 ITGB4 PEX16 CIZ1 ADAMTS4 TRIM45 CEP19 CAPN10 ARMC5 IGDCC3 TRIM8 TPCN1 HMGN2 INSR SIN3A PHACTR4 LMNA SPSB2 EPOP SEC14L5 TNFSF12 STRA8 OGG1 CNPY4 CERS1 ZNF414 CNP ATRAID NCOR2 B3GALNT2 YPEL3 MFN2 NUAK2 TPI1 ZNF488 AGMO PPP2R1A BRSK1 CALR MTFR1L RPS11 ADAMTS18 LAMTOR2 TTLL12 CTCF SOX10 NAIF1 SDK1 KIAA1755 TSLIG3C SPRYD3 TMEM179B PRRC2A VAPA GJA10 ZNF793 DCXR MICALL2 EEF2K NCR2 C17orf107 PTS KLF13 PHRF1 FCRLB ZNF747 GPT CELA1 RNF20 TSPO BCL7C MAP1LC3C WDR83OS B3GAT3 CYB561D2 CRYAB HSPA1L MTM1 ACLY TUBB4A CRB2 NOTCH1 GTF3C4 PLCH2 KCNK12 KDM2B ESRRA PGAP2 BSG PADI2 BPI HIPK2 ETFB GPR108 ZNF446 IFNAR2 GNRH1 DNAJC18 GFPT2 EVI5L EFEMP2 DNPEP RAB3A CDC42EP2 SCYL1 TK2 ZNF7 PSMB10 CDH5 CAPNS1 AIF1L ZNHIT2 MAPK3 RAP1A TOM1 BRMS1 GRIK3 EFNA1 PTGES2 SORL1 ZMIZ2 TMEM120A SAXO5 SNX25 FAM89B PEPD IGFLR1 TFCP2 NDUFAF3 ASAP2 FLYWCH2 RUSC1 AKT1S1 BCOR HDAC11 RCCD1 ZNF771 WNT4 ZFP36 TM7SF2 THY1 ACTN4 BMERB1 MAPDA TAMALIN GTF2F1 CSMD3 TMEM143 ATG9A PHB1 MIDEAS ZKSCAN5 THAP5 SLC35F6 THRAP3 C1orf35 TNFRSF12A PNPLA2 IFFO1 TUBG1 CRYAA SYNJ1 CYBC1 CLIP2 PHF1 PTPN12 FJX1 TSC22D3 MAPK8IP3 ATP2A2 DCAF7 PDK4 SLC39A1 CAP1 ALDH6A1 OPA3 H2BC21 SLC25A42 FSCN1 C6orf47 SCARB1 CDH11 MTCL2 GJB1 CSGALNACT2 NCKIPSD ELP1 OAF GPR137 KCNMB4 MCRIP1 CLU HEMK1 MOSPD3 RNH1 KLHL21 CD46 VPS9D1 DTX4 RABEP2 TDRD15 AP3M1 CIB1 CORO1C ZNF487 ZNF616 TAF6L GAL3ST1 GPR142 SLC16A8 FAM20C MPND FAAP20 PLSCR3 SCD5 MARCHF6 MADCAM1 MUS81 CLIC4 PELI3 INKA2 EXD3 TIGD5 TPP2 SPATA13 ARHGEF18 ARHGEF4 EGFL8 SMIM20 WFIKKN2 USP42 RAB4B ZNF764 STK17A SSTR5 STUB1 COPS3 CIRBP TBC1D1 MICAL3 MLF2 MYRIP SLC6A20 SHISA5 RPS19 SNX30 SLC25A11 POLD4 LRP12 USP22 MYRF EHD1 DGCR8 VMA22 ZNF503 ZNF790 ABHD17A U2AF1L4 RASA3 SPATA2L GIT1 AKTIP RNF4 H2BC5 LENG9 KCNIP4 LHFPL2 CYB5D1 GPAT4 FAM222A HMGA1 AXIN1 SMIM7 HSPA5 TXN2 TRAF4 D2HGDH STK10 TMEM169 PGBD2 PHYKPL TSC22D4 BTBD3 SLMAP RNF34 VKORC1 LAMC3 CERCAM ARL2 HAPLN2 TRIM39 NRBP1 HYAL3 GLCE RPS26 ASPSCR1 MZF1 PFKFB4 RHOT2 TMSB4X APC2 PKNOX1 TSEN34 HSPA1B H4C1 ZNF536 DNAJC14 MAMLD1 JUNB RPL28 COX14 DIPK1C DGLUCY PHACTR3 EEIG1 DGAT1 IDI1 HEATR3 VMAC AMZ1 ERBIN SLC16A2 MAFF ITM2C ZNF565 RAB40C MLEC SERPINE2 ZNF768 TMEM38B MEIG1 NUDT8 TUT7 TNK2 RNF41 NEURL4 NUP188 PTPRB KIT SMTN GTF3C2 ZNF837 RPS6KA2

Column: Table_8.xlsx-B_OEG_dlPFC_Hyperacetylated-Unnamed_11
Caption: (RSC + Aβ) remained correlated with log2fc values from the original model (Aβ only) [**Supplementary Table 8**]  Click here for additional data file
Genes (751): ZNF140 RGS3 PRDX2 ACLY ABL1 EHD1 PGRMC1 KLHL6 ADD1 TMEM143 SPMIP3 MSRB1 MLF2 RHOB RALGAPA2 FASN MDC1 VKORC1 ASH1L PLP1 TSC22D3 SOX8 GJB1 HIPK2 SPPL2C CA11 NUP62 CSRP1 ABHD16A NCF2 CDH5 MTA2 SRRM1 CRELD2 CERCAM LRP4 BMP7 EPOP CNDP2 CSMD3 FAAP20 B3GNT7 ANKRD13D IL5 FAM89B CEP164 ADAMTS18 MPND MCRIP1 RPS6KA2 WNT4 ACTN4 SCYL1 DPF1 PRKX TIGD5 CDC42EP2 DNAJB12 UBR2 HOOK2 CRYAA IGFLR1 MT4 GCC1 VDAC2 MTM1 RILP NOS1 KCNK12 IL36R PADI2 PPA1 TMEM205 STAT5A MAVS ANKRD27 SPSB2 TOM1 PGAP2 SIGMAR1 CAP1 CATSPERG GPT ZNF771 WDR1 ZNF414 WDR83OS CYB561D2 ZMIZ1 GPR108 HAS3 NECTIN3 OPA3 RCCD1 MFN2 RPS11 ARRDC2 ZNF699 TTLL12 ZNF558 ZBTB3 FBN1 RHO ZNF768 SLC7A6 ZNF263 PHACTR4 SCYL2 MTCL2 PEX10 GFPT2 TUBB4A CIB1 GLCE TRIM62 PLSCR3 SERPINE3 CRB2 GPAT4 CYB5D1 ABCA1 MAPK3 CCNQ PACS2 RNF4 FBXO27 ARHGAP18 ATRAID TRIM39 MICAL3 DIPK2B MYPOP RELA ZKSCAN5 LMF2 MAPRE3 CYBC1 EHBP1 BIN1 TXN2 U2AF1L4 RHOU DTX4 ABCG1 HAPLN2 CD248 EGFL8 COX14 DGAT1 RECQL5 UBE2M TAF6L HEMK1 TRIM8 CSMD2 CIMAP1D THY1 AFG3L2 PSEN2 RNH1 TDRD15 HSPBP1 FJX1 DNAJA2 EIF3K QPCTL TIMM13 AIF1L HPR HSPA1L BSG POP7 CELA1 MCAM TMEM169 CMTM5 LAMTOR2 WDR45B ITM2C RASSF2 PEPD EEF2K ATG9A TMSB4X H2BC5 CSNK1D PKNOX1 MAMLD1 ADAMTS4 OR2T4 HYAL3 HIP1 HDAC11 EEIG1 EXD3 SKIC8 HSD11B1L HSPA1B AKTIP AGMO TM7SF2 SMURF1 BPI NDUFAF3 MCEE PDGFRL FMNL3 CIZ1 GTF3C4 NRBP1 DIPK1C KCNA10 SORL1 ITGB4 YPEL4 MIDEAS MLEC ACOT11 VMA22 PSMD7 SCAF1 SDF2 SHPK PPP2R1A PCNT SPATA2L FAM20C NECTIN1 SLC38A10 PIH1D1 AAR2 ZNF446 PRR3 SLC6A20 KMT5C LRP1B VMAC CNP IGDCC3 ING5 TPRG1L ZBTB12 OGG1 TMEM38B ELL KLHL40 ZCCHC24 MIDN C17orf107 MAP3K11 PHRF1 PHLDB3 ERBIN KIT BRMS1 C19orf73 ZNF487 SYNJ1 MTFR1L TSLIG3C NCAPH ZNF408 NSG2 USB1 PHACTR3 GRWD1 SEC14L2 RNF227 RETREG1 WFIKKN2 CWC25 PTGES2 MPRIP ADGRG1 CADM4 BRSK1 STUB1 ZNF34 BCL7C HTRA1 S100A2 FSCN1 GTPBP2 TINF2 PICK1 NRSN2 MVK RPS19 APC2 TK2 NTAQ1 PDK4 TMEM120A RPL28 SYNGR1 LYRM4 FCGR2A DENND2A KIAA0232 TNFRSF13B MYRIP RHOG GIT1 VAPA TRPM1 ALG12 AKT1S1 RAP1A TAMALIN KCNIP4 MYL6 TMED10 RPS26 ENDOG PNPLA6 CNPY2 FCHSD2 CENATAC SV2A FIZ1 CAPN10 ST3GAL1 SLC24A2 ZNF488 ABCD1 EFNA1 TUT7 MYLIP TSPO KCNIP3 CRYAB PDGFA GRIK3 KLF13 SPPL2B PTPN12 CSGALNACT2 PNPLA2 SLC4A8 SCARB1 SPRYD3 PLOD2 RNF41 HMGN2 TBC1D14 AMZ1 MAP1LC3C SIN3A SNX25 TPCN1 TSR1 POLDIP3 MYADM TEX13D RNF20 MAPDA SH3GLB2 ACTRT2 GHDC HSPA5 SNX30 IFFO1 ZFAND2B TFCP2 LRP12 WHR1 STX5 AKAP8 EIF4EBP2 FLYWCH2 SMIM7 VAT1 ECE1 SLC16A8 TRIM29 IDI1 NOTCH1 CLRN2 PLD5 FBXL18 GRPEL1 PPP1R14A STON1-GTF2A1L MTF1 CBR3 NAT9 TRAPPC1 RPL10 ZNF555 NDST2 THAP8 DCXR ESRRA CIRBP ARHGEF18 BMERB1 RPS6KA1 ZNF793 ZNF575 ZNF141 ZNF764 TRAF4 PHF1 TIE1 USP42 PELI3 NR4A1 ZNHIT2 POLD4 ARFGAP3 ZNF653 PEX16 CCDC200 ZNF576 CORO1C SCD5 SLC6A9 RRM2B OAF ZMIZ2 LPCAT4 NUDT8 ZNF302 SSTR5 DNAJC18 GPC1 GPR137 ITPKB PLEKHO2 B3GALNT2 PTS GAL3ST1 PNKP VWA1 C14orf132 C10orf143 AKIRIN1 CDC34 CALR TBC1D1 LCAT SMIM20 CD46 DNAJA3 PDAP1 BORCS8 PTPRM THAP5 KLHL22 MTMR1 SLMAP THRAP3 ASPNAT DDR1 ASPSCR1 STK10 CHRM3 REX1BD AGAP3 CEP19 NEURL4 SHISA5 PHB1 MED16 RHBDL3 DNAJC14 D2HGDH AXIN1 ST3GAL6 NAB2 NHERF2 ZNF7 NCKIPSD SCO2 MAG ZNF500 TSC22D4 SOCS3 FAM53A TAX1BP1 VARS1 RUSC1 MYLK4 PIK3C2B MBP RASA3 USE1 LARP4B DUSP8 OTOS AKNA YPEL3 C16orf46 PRRC2A FRAT1 PIM3 TTI1 DNPEP ATP2B4 BCL2L12 GID8 NINJ1 GTF2F1 MZF1 FAF2 MICALL2 MAPK8IP3 GPD1 TNFRSF12A NUTF2 PTPN18 IRAK2 ANKHD1 RPN2 ZNF616 PHYKPL NDUFB10 ZNF185 RPLP2 KRTCAP2 CD180 NAIF1 ABHD17A AGR3 HMGA1 ASAP2 NUP188 TSEN34 INKA2 SLC22A23 ZNF503 ANKRD52 GLI4 RAB3A MADCAM1 LMNA ETFB SLC39A1 ZNF790 LDLRAD3 ATG101 NUP85 INTS3 GNRH1 SERPINE2 PGBD2 NUDT16L1 RHOT2 NFKBIA IRF1 LENG9 ZNF428 ADAMTS14 SH2D6 DGLUCY SPATA13 ZFP36 ROM1 USP22 RAB40C COPS3 MAFF FAM222A FREY1 IRS1 HIRIP3 STRA8 B3GAT3 FAM13B RASSF1 C1orf35 PFKFB4 IFNAR2 NANOS3 ECI1 H1-2 PHF20 SPACDR SDK1 KIAA1755 CCDC8 ELP1 ZNF133 RNF34 CTCF EVI5L LINGO1 GTF3C2 TMCC2 RGL2 PTPRB ZNF837 CLIC4 SLC25A42 NCR2 PLXND1 FAM76B RTEL1 PCSK6 LAMC3 CLIP2 RIC8B NCAM1 ZNF135 TNK2 ARMC5 JUNB H2BC21 TUBG1 MUS81 KCNMB4 ALKBH7 ZNF668 ATXN2L LHFPL2 UBE2J2 MYL12B GOLGA2 PRELID3A ZNF747 KAT5 GPR142 OLIG2 EFEMP2 MRPL55 YME1L1 VPS9D1 ZNF846 TOMM6 KLHL21 ZNF655 ABCB6 TMEM179B TPP2 DUSP7 IKZF4 CEP295NL BCOR PCIF1 ALDH3A1 ZBTB45 ATOH8 CLU HEATR3 LRRC74A CAPNS1 ZNF367 TNFSF12 KLHL35 MOSPD3 KDM2B ZNF536 TRIM45 AP3M1 ZDHHC5 HSPA9 PEF1 GMPR2 KIAA0930 PSMD13 SLC27A1 INSR EFNA3 GPT2 UQCR11 CDH11 SRF FBXL19 SLC16A2 INPPL1 TPI1 DDI2 MEIG1 RASGEF1A CNPY4 RAB40B ATF6B DCAF7 SLC44A2 ATP2A2 LCORL MAP3K14 TAGAP BAG6 SEC14L5 OPCML ZNF565 ST18 MAP2K7 RAB4B BTBD3 SNX9 ARHGEF4 SNCAIP MYRF FPGS FCRLB SLC25A11 NUAK2 IL17REL EPCIP SRPK2 ARL2 ZNF672 IFT88 PHF13 RAI14 SMTN FADS2 GJA10 GEMIN8 LBP KIF19 BRAT1 SOX10 PSMB10 GDF1 FLYWCH1 ERBB3 INPP5A MATN2 STK17A SYF2 OPALIN CIC PLCH2 TUT1 NCOR2 RTN4IP1 H4C1 NOL4L LRP10 CDK9 LSM2 RABEP2 RFLNA ZNF689 BAIAP2L2 PPP2R5C DGCR8 SLC35F6 LOC730098 ZNF524 CUEDC1 LMTK3 ALDH6A1 C6orf47 SAXO5 SALL1 ZSCAN5A SVOPL

Column: Table_10.xlsx-A_Microglia_age_hypoacetylated-Unnamed_4; Table_10.xlsx-A_Microglia_age_hypoacetylated-Unnamed_5
Caption: with increasing age, and 53 were hyperacetylated with increasing age (FDR q < 0.05) (**Supplementary Table 10**)  Click here for additional data file
Genes (214): CINP TNIK MAP4K5 RTN3 SLC24A2 CREB3L2 TMEFF2 SERINC5 PDE10A CTTNBP2 LRGUK SLC4A8 ROBO1 ASAP2 NPY2R ANGPTL2 APP ATP1B1 TRAPPC9 RBM26 CACNA2D1 PRKACB OSTF1 FNIP1 DIPK2A RAP2A CTNNA3 CDIN1 TSPYL6 CDH11 SCRG1 ZSWIM6 RHOBTB1 CDC42BPB GRIA3 PEX19 KLHL32 RAB11FIP4 PPP1R9A AASDHPPT BMPR1B ABHD15 MPHOSPH6 STAP1 GOT1 ZBTB20 TTLL7 LPAR1 ANK3 CHCT1 EHF ZFAND3 SNX9 AKAP6 LRRCC1 PPM1H PIGN CAVIN4 PLD5 HEPN1 SS18 FAM13B CPB2 TMTC2 ACTL7B DENND11 PELI1 TRIM59 PCARE TRMT11 DPT PLCL2 DLG2 P4HTM BTBD3 PTN SLC26A5 SGIP1 VLDLR SH3RF1 AGTPBP1 PPP2R2B NALCN MYO5C HERC3 UBE2E2 ADGRL3 CRYL1 FER CHRM2 ITGA2 NHLRC3 TMEFF1 ATP8A1 HPRT1 BORCS5 MAPK6 CCDC88A AKAP19 AUTS2 MSANTD4 EQTN RIF1 HSD17B4 ATF1 CSRNP3 PEAK1 ANK2 ZZZ3 RNF217 ANK1 CPS1 GARIN2 ARAP2 EXOC6B KDM3B SPPL3 CDH19 TBC1D5 TNKS CPEB2 TP53TG5 BBS9 TNFRSF21 DUSP16 BRMS1L NEK1 NCSTN PDE4B BAZ1A SEMA3A ELMO1 ZBED3 CDH26 CLIP4 SRPK2 CRB1 STRN CCKAR EMC2 PALS1 LRRC7 CSMD3 SVEP1 CTNND2 C6orf15 TCF12 SEMA6A NIPBL BMP7 MYO3B THAP1 EDIL3 HECW2 SPATA13 FHIT PDHX IFT88 MICU1 TSPAN19 DYM KIF6 CREB5 ACER2 MUSK DCUN1D1 DENND5A PCDH9 SAV1 GPR75 APBB2 KCNK10 PON2 CAMK2D PSD3 PDE3A ABCA8 UTP25 SEMA3C PDS5B UGP2 LYRM7 CBR4 RILPL1 ERAP1 DYNC1I2 FARP2 CSNK1G3 FAR1 SLITRK1 UNC5C CCNY LRRTM3 NMUR2 NAP1L4 DLG1 SLC22A23 SPOCK3 WASHC5 PTPRD ARMC10 ASPDH CPHXL SSMEM1 SLC39A6 AK5 ATF6 ATM MRRF ALCAM MAN2A1 EIF3E SOX2 TPD52

Column: Table_10.xlsx-B_Microglia_age_hyperacetylated-Unnamed_4; Table_10.xlsx-B_Microglia_age_hyperacetylated-Unnamed_5
Caption: with increasing age, and 53 were hyperacetylated with increasing age (FDR q < 0.05) (**Supplementary Table 10**)  Click here for additional data file
Genes (38): DTNBP1 TMEM40 FGR NIBAN2 TINAGL1 ITPRID1 ALDH1A2 LRFN2 FOXF2 PKP1 TGM2 SORBS2 ARK2C CPLX2 TUBB6 SLC24A4 STAC2 ADAMTS2 ATG5 CMKLR1 CACNG4 KRT78 TNFRSF25 NEFH CACNG6 CR2 NKG7 TP73 PARVG GATA6 RPL31 ITPR1 WNK2 TSPAN13 ATP8B1 SEPTIN9 METRNL NTSR1

Column: fnmol-15-948456.nxml--Gene_locus; Data_Sheet_1.xlsx-top_gwas_hits_closest_peaks-Cell_type_specificity_of_peaks_closest_to_sentinel_SNPs_at_previously_identified_genome-wide_significant_loci_from_two_different_GWAS
Caption: not a missense mutation in a protein to nearby H3K27ac peaks (Figure 2C and **Table 1**)  Cell type specificity of peaks closest to sentinel SNPs at previously identified genome-wide significant loci from two different GWASAPOEBIN1PICALMCR1CLU/PTK2BTREM2SPI1SORL1HLA-DRB1EPHA1ABCA7ADAMTS4CASS4NYAP1ADAM10ECHDC3INPP5DCD33ACEALPK2APH1BKAT8BZRAP-AS1ZCWPW1MS4A2SLC24A4FERMT2SCIMPABI3HESX1CD2APMS4A6ACNTNAP2HS3ST1CLNK
Genes (33): KAT8 PICALM CD33 APH1B SCIMP HLA-DRB1 CASS4 INPP5D CD2AP ACE CR1 NYAP1 APOE ZCWPW1 CLNK ECHDC3 FERMT2 MS4A2 ADAM10 BIN1 SLC24A4 ABI3 EPHA1 SORL1 MS4A6A SPI1 ABCA7 HS3ST1 ALPK2 HESX1 CNTNAP2 ADAMTS4 TREM2
